Paper: PMC9699774
Source: Rummagene, which extracts columns of genes from supplementary tables. Genes are given as human symbols even where the study used another organism, and not in the table's order.

Column: OMCL2022-2262014.pdf-3-SLC6A5
Genes (33): FOXL2, NRXN1, CALML3, CGB5, SLC6A15, SPAG11B, MMP8, MAP3K19, FGF21, KCNJ18, SERPINA4, TTC29, NTSR1, CLCA1, KRT6B, KRT13, GABRA5, NKX2-3, HSD3B1, RBP3, UGT2B7, PRAP1, GABRR3, DNAH8, KCNK9, PIK3C2G, GHRHR, CALB1, GIP, TRIM48, IGF2BP3, APOB, UPB1
